Paper: PMC11201433
Source: Rummagene, which extracts columns of genes from supplementary tables. Genes are given as human symbols even where the study used another organism, and not in the table's order.

Column: children-11-00668.nxml-Table_1-Gene
Genes (10): ARSB ARSK GALNS GLB1 GNS HGSNAT HYAL1 IDS IDUA NAGLU
